Paper: PMC13552812
Source: Rummagene, which extracts columns of genes from supplementary tables. Genes are given as human symbols even where the study used another organism, and not in the table's order.

Column: v1.xml-Table_2-Gene
Genes (14): ANKRD1, CCN1, CCN2, IFNB1, IFNGR1, IKBKG, ISG15, LATS1, MYD88, RBCK1, RNF31, TEAD1, TRAF6, YAP1

Column: v1.xml-Table_6-Gene
Genes (6): ISG15, LATS1, MYD88, TEAD1, TRAF6, YAP1

Column: j_med-2026-1516_suppl_001.docx-2-Gene
Genes (13): ANKRD1, CCN1, CCN2, IFNB1, IFNGR1, IKBKG, ISG15, LATS1, MYD88, RNF31, TEAD1, TRAF6, YAP1

Column: j_med-2026-1516_suppl_001.docx-3-Gene
Genes (11): ANKRD1, CCN1, CCN2, IFNB1, IFNGR1, ISG15, LATS1, MYD88, TEAD1, TRAF6, YAP1
